Paper: PMC11887666
Gene lists read by software from the paper's tables and supplementary files (Rummagene). Names were converted to human gene symbols, whatever the organism studied; row order is not kept.

Column: MOL2-19-698-s005.docx-1-SNV_INDEL
Genes (5): BRAF, CDKN2C, ERBB2, PIK3CA, TERT

Column: MOL2-19-698-s005.docx-2-Gene
Genes (6): CDKN1C, DCN, DIO3, DLK1, GAPDH, NPY

Column: MOL2-19-698-s005.docx-4-Ensembl; MOL2-19-698-s005.docx-4-Gene
Genes (102): AFP, AGMAT, AGR2, AHR, ALDH1A1, APOA1, AXIN2, BASP1, CCM2L, CCNH, CD248, CDH1, CDH17, CDH3, CDKN1C, CDX2, CFAP92, CILP, CITED4, CKLF, CLDN4, CLDN7, COL16A1, COL1A2, COL3A1, CRISPLD2, CRYBA4, CRYBB1, DCK, DCN, DIO3, DLK1, DSC2, DUSP15, EIF5AL1, FABP1, FBLN1, FGB, FGF1, FMOD, FOSB, FRZB, GAS6, GPC3, ID1, ID3, JOSD2, KIAA1217, KLF4, KRT19, LGALS4, LPAR6, LUM, MAOA, MATN2, MEST, MMP15, MUC13, MXRA8, NCSTN, NEK3, NPY, NR4A1, OLFM4, PDGFA, PFN1, PIGQ, PKDCC, PLA2G4A, PODNL1, PPFIA3, PPP4C, PSMB3, PTGIS, QPRT, RBP2, RNASE1, RPS4Y1, S100A14, S100A2, SCGB1A1, SCML2, SEMA3C, SERPINA1, SERPINF1, SFRP1, SGCE, SLC7A7, SNAI1, SPINK1, SPINT2, ST14, STRA6, STXBP2, TGFBR3, THAP2, TMEM63B, TSPAN8, TTC13, TTR, UCKL1, ZNF585B
